Paper: PMC6460568
Source: Rummagene, which extracts columns of genes from supplementary tables. Genes are given as human symbols even where the study used another organism, and not in the table's order.

Column: 41431_2018_Article_299.nxml--Unnamed_2
Genes (9): UFC1 AFG2A POLG PRUNE1 AP4S1 GTF3C3 ACO2 WRAP53 BRAT1

Column: 41431_2018_299_MOESM1_ESM.docx-3-Gene_region
Caption: cohort are summarized in Table 1 and detailed phenotypic information is provided in Table **S1**  Supplemental Material
Genes (18): SMS SCN8A GABRB2 SCN1A SZT2 POLG ACO2 AP4S1 MBD5 KCNQ2 STXBP1 BRAT1 SCN2A PRUNE1 AFG2A ARX UBE3A CDKL5

Column: 41431_2018_299_MOESM1_ESM.docx-4-Gene
Caption: cohort are summarized in Table 1 and detailed phenotypic information is provided in Table **S1**  Supplemental Material
Genes (15): AFG2A GABRB2 SZT2 PRUNE1 STXBP1 SMS AP4S1 KCNQ2 SCN2A POLG ACO2 CDKL5 SCN1A BRAT1 SCN8A

Column: 41431_2018_299_MOESM1_ESM.docx-6-Gene_region
Caption: cohort are summarized in Table 1 and detailed phenotypic information is provided in Table **S1**  Supplemental Material
Genes (45): PIF1 ASB10 COL5A1 TGFBI CACNA1H TSC2 PKD1 CLCN1 CLCN2 CHST6 KCNQ3 KRT85 KCNQ2 GLI2 PLXNA3 WNT10A SDHAF2 TTN ATM SCN1A RP1L1 DPM1 PRODH TEX13B TRAPPC2 TNFRSF1A RAF1 FIG4 GALNTL5 MIB1 AR ABCC2 USP26 FKTN BMP15 CLCNKB POF1B RYR2 NDUFA1 COL6A3 MPO PDE11A GJB2 OTOF NPC1

Column: 41431_2018_299_MOESM1_ESM.docx-7-Gene_region
Caption: cohort are summarized in Table 1 and detailed phenotypic information is provided in Table **S1**  Supplemental Material
Genes (38): PRODH OTOF FARS2 SCN8A GTF3C3 RAF1 UBE3A SMS UFC1 PDE11A MBD5 GALNTL5 STXBP1 POF1B CHST6 GABRB2 SZT2 SCN1A BRAT1 WRAP53 CDKL5 SCN2A PRUNE1 AP4S1 POLG ARX AFG2A NPHP1 DPM1 ACTA1 PIK3AP1 MPO GJB2 ACO2 KCNQ2 MIB1 FIG4 ABCC2
